Paper: PMC11344219
Source: Rummagene, which extracts columns of genes from supplementary tables. Genes are given as human symbols even where the study used another organism, and not in the table's order.

Column: v1.xml-Table_2-Lesional_skin
Genes (17): CCL11, CCL13, CCL18, CCL19, CCL7, CLDN8, CXCL10, CXCL11, CXCL2, CXCL8, CXCL9, IL17A, IL5, IL9, MMP12, PDCD1, STAT1

Column: v1.xml-Table_2-Unnamed_3
Genes (10): CCL13, CCL18, CCL26, CXCL10, CXCL11, CXCL2, CXCL9, IL5, PDCD1, PI3
